Paper: PMC13527628 (part 2 of 2)
Gene lists read by software from the paper's tables and supplementary files (Rummagene). Names were converted to human gene symbols, whatever the organism studied; row order is not kept.

Column: NIHMS2187884-supplement-2.xlsx-S13_MD_significant_genes-Genes_with_at_least_one_mapped_probe_significantly_associated_with_depression_blood
Genes (476): CDH22, SDK1, SORBS3, OGFOD2, STIMATE-MUSTN1, AMT, ENTREP2, SYNE2, LNPK, CDK2AP1, TTC12, SLC25A17, USP4, ZHX3, PCDHA6, AMZ1, RCOR2, OR4X1, MLLT10, BRD1, DDX27, ANKRD7, NPM1, DLST, RMC1, WWP2, ATP23, MAPT, TUBGCP6, ESR2, ZNF660, TRIM26, CYB5R3, ZNF408, CABYR, NDST3, FMNL2, STAU1, CNTN5, PCDHA4, ARHGEF17, ATXN1L, GNL3, EIF4E3, PACRG, NT5DC2, EMCN, FARP1, KPNB1, PPP3CA, CHST2, SLC39A1, POLR1H, RFTN2, ADCY2, ATP6V1G2, ARID5B, KLHDC8B, STK24, PCDHA2, OR4S1, RNF103-CHMP3, TLR4, DENND1B, MCHR2, KCTD16, AVIL, STAB1, TBCA, STIMATE, IP6K2, INHBE, TSFM, CDH9, ITIH1, PFKFB4, PER1, PROX1, CKS2, CYP2D7, SPINDOC, XRCC3, GRIK2, MFAP3, AMN, MDGA1, CUTA, PIPOX, MPPED2, RASGRP1, ALG5, CHMP3, AMFR, ZNF197, TRAF3, BTN3A2, OSBPL1A, CTDSP2, FGF18, POR, H2AC14, GLYCTK, CREB3L1, SELENOO, DYSF, ZC3H7B, NGEF, TMEM108, GRM5, MAP2, TREX1, GAPVD1, FOXP1, RABGAP1, CSE1L, BTN1A1, CTTNBP2, CAAP1, ZCCHC2, MMAB, HYAL1, SHANK2, B4GALNT4, H2AC16, DNAJC24, BAG5, PAX6, SOX6, DIMT1, POFUT1, ZNF516, THAP5, TKFC, CORIN, TSPAN31, H4C11, RBM5, RPS6KL1, HLA-F, ADGRA1, VAMP2, PITPNM2, PIP4P2, PHF2, FBXL4, TMEM120A, FADS2, PCDHA3, INSYN1, LINGO2, OPA1, WBP2NL, DCDC1, DNAJB9, CCNC, SLIT1, CRB1, RNF123, DDB2, PPM1M, AP1G1, CLIC1, F2, FBXO33, EFNA5, KNDC1, OSBP2, NR4A2, STRBP, CFH, PLXNB1, ARL17B, LSM1, COL11A2, NRDC, ARHGEF25, FES, PCDHA7, H2BC13, RIMS3, ARHGAP19, RCN1, KIF15, SLC7A5, NAA11, SLC45A1, RHOF, SFXN2, PCDH9, RLBP1, STAC3, FBXO10, RANBP17, SIM1, NT5C2, CDH7, IMMP2L, KLHL14, PROX2, GPR155, YLPM1, SARDH, SPPL3, DYNC1I2, PCDHA5, SCAI, CA8, CACNB2, PLPP5, SP4, GNA12, OLFM1, FGFR1, TOX, TRIM8, H4C12, MACROD1, PPP3CC, MDH2, ZDHHC21, DCBLD1, LMO3, MRPL48, LOXL4, ANP32B, ADAMTS20, SUDS3, TMEM42, DRD2, MED19, VARS2, SLC12A5, GPR27, TPK1, NAA40, IGSF9B, CPNE8, POFUT2, RC3H2, PAX5, CTNND1, DDHD2, EPHA7, TP53I11, AREL1, ZNF445, DIAPH3, SEZ6, PCBP4, GABRB1, H2AC13, METTL14, TYR, GOLGA1, AUTS2, ZKSCAN7, ABCB9, MYRF, CSTPP1, PRDM13, PCDHA11, HTT, PRKAR2A, GIGYF2, H2BC15, HLA-B, NDFIP2, NEGR1, KCNT2, NTRK3, TRIM27, PCDHA13, FADS3, NPEPPS, SFTA2, SNORC, PPP1R13B, KLF7, SCAMP1, COP1, CTC1, CDK4, GPX1, SNX29, RALGPS1, PSORS1C1, LIN28B, CACNA1C, PSEN2, GNAT1, ZFYVE21, SEPTIN3, CROCC2, SMYD3, NPC1, PPP6C, TMEM258, CNNM2, MRPS33, MLXIP, TMEM106B, NAA38, KLHL29, BPTF, ASIC2, H2BC14, PMFBP1, UQCC5, BRD3OS, TMA7, HARS1, CHST15, SRARP, SUPT20H, TRIM39, ASXL1, TMEM216, ADAR, TRIM15, GTF2H4, CRTAC1, COA8, TCF20, ADARB1, LRRC46, LHX9, CYP7B1, MAB21L4, NICN1, SLC38A3, WBP1L, OR4C3, SGCD, HARS2, OR9I1, RELT, H2AC15, GRM8, CD40, SALL1, MAD1L1, STAM2, KLC1, KCNB1, CDH13, ALG12, CRELD2, METTL15, SDHAF2, SRRM3, NDUFA2, GPC6, PTGER3, NFXL1, TMEM107, NRXN1, LRGUK, TENM2, PBRM1, BSN, LHFPL2, FAM120AOS, RSPO1, SP6, MRPL10, RBM6, ASCC3, IP6K1, ROS1, DNALI1, PCDHAC1, FREY1, CCSER1, POLR1E, MYO18A, MKRN1, GMPPB, TBKBP1, DALRD3, MADD, PCDHA10, SF3B1, RERE, USP45, ESRRG, LRRC53, SELENOF, TOPAZ1, CCDC134, ZKSCAN4, ZNF638, ABCF1, KPNA2, RBMS2, CELF4, SLC35C1, ELAVL2, PCDHA9, METTL9, ARB2A, RBM26, CLEC18C, UBE3B, STMND1, AKT3, LRRC70, RANGAP1, KDM2B, RNF34, ZMAT2, STK31, B4GALNT1, GABBR1, MSH5, H6PD, MUSTN1, SEMA3F, WDR6, WDR55, FBH1, SLC9A8, FLOT1, PCLO, SLC25A12, ARL14EP, IST1, PTPRN2, HLA-C, PTPMT1, LARGE2, TRMT61A, ZNF501, PRKN, STPG2, PLEKHB1, SETD1B, ITPR3, FOLH1, DAGLA, FADS1, IK, MST1, NLGN1, ARHGAP1, DND1, ADK, LRFN5, RAB27B, ZNF236, NXPH1, MICB, MARK2, ASXL3, FRAT1, SCRN2, PLCL2, PCDHAC2, LTBP2, DDR1, NISCH, NEK4, ZNF502, SELENOH, RAPGEF4, ZNF852, ETV1, PCDHA12, PCDHA1, STYXL1, HHLA2, PCDHA8, FEN1, MICA, SPATA2, PIAS4, RILPL2

Column: NIHMS2187884-supplement-2.xlsx-S14_Significant_druggable_blood-Gene_Name
Genes (105): GRM4, PARP1, EGLN3, ADK, DGKG, DDR1, B3GAT1, TPM3, TOP1, CLIC1, AMN, FES, RPS18, ESR1, CACNA1D, ITGB6, PML, CBX5, HLA-DRA, CACNG2, GLTP, NT5C2, MTHFD1, MDH2, NDUFS3, LRP1, H6PD, GRIK2, FEN1, PTH2R, TRAPPC3, POR, CD14, FADS1, CNGA1, GABRB2, BAD, AGXT, ALDH2, AKT3, DRD2, VAMP2, KCNN3, MST1R, KCNB1, GRIK3, CACNA1C, ADGRD1, CACNB4, SERPING1, HSPB1, GRM5, TUBB, ESR2, NPM1, DDAH2, DGKH, PIPOX, DHODH, PFKFB4, PLCL1, ITIH4, MT3, GRIA1, SLC25A12, PRKAR2A, CHRNB2, ITIH3, TPK1, MT1G, MARK2, PRG2, HSD17B8, MT1X, ITPR3, SRPK2, PLA2G1B, STK24, NEU1, DAGLA, MDH1, CACNB2, FGFR1, MAP3K12, AURKB, FADS2, SF3B1, CYP27B1, CADPS2, KCNG2, GPX6, AMT, RHOA, ITIH1, HSPE1, CHRNA4, CSNK2B, NTRK3, ACY1, MVK, NEK4, ANKK1, KIF1A, MGST1, HDAC3

Column: NIHMS2187884-supplement-2.xlsx-S14_Significant_druggable_blood-GeneCard_ID
Genes (40): FADS2, H6PD, NPM1, GPX6, MARK2, NDUFS3, FEN1, FES, PML, MGST1, GRIA1, PIPOX, MST1R, MDH1, AKT3, NTRK3, KCNN3, HSPE1, HLA-DRA, PLCL1, MT3, MAP3K12, ITGB6, SF3B1, NEU1, CBX5, GRIK3, CACNB2, CSNK2B, AMN, EGLN3, PFKFB4, RPS18, GRM4, CLIC1, DGKG, GABRB2, DDAH2, STK24, CYP27B1

Column: NIHMS2187884-supplement-2.xlsx-S14_Significant_druggable_blood-GenAtlas_ID
Genes (66): DRD2, AGXT, MTHFD1, GRM4, ESR1, PARP1, GRIK2, GLTP, GABRB2, CD14, AMN, TRAPPC3, HSD17B8, TOP1, NDUFS3, GPX6, H6PD, FGFR1, TUBB, HSPB1, ADK, SERPING1, CACNB4, LRP1, MGST1, MDH2, KIF1A, TPK1, DGKG, NEU1, AURKB, ESR2, AMT, VAMP2, FADS1, PIPOX, BAD, B3GAT1, CHRNB2, SRPK2, MVK, PLCL1, NT5C2, GRIK3, CACNA1D, DHODH, GRIA1, PRKAR2A, PLA2G1B, ALDH2, SLC25A12, PRG2, CYP27B1, FADS2, DDAH2, ACY1, MDH1, RHOA, GRM5, DDR1, HDAC3, CACNB2, CACNA1C, EGLN3, POR, CHRNA4

Column: NIHMS2187884-supplement-2.xlsx-S14_Significant_druggable_blood-HGNC_ID
Genes (42): ACY1, GRM5, VAMP2, FGFR1, TUBB, LRP1, AGXT, ALDH2, CACNB4, MTHFD1, TRAPPC3, NT5C2, GLTP, BAD, CACNA1C, CD14, CHRNB2, RHOA, PRKAR2A, MDH2, ESR1, GRIK2, DRD2, TOP1, KIF1A, PRG2, B3GAT1, HSD17B8, PARP1, POR, AMT, AURKB, SERPING1, ESR2, HSPB1, CHRNA4, DHODH, TPK1, SLC25A12, HDAC3, DDR1, CACNA1D

Column: NIHMS2187884-supplement-2.xlsx-S15_Significant_druggable_brain-Gene_Name
Genes (70): DDR1, ADK, TYR, OGFOD2, GABRB1, GRIK2, FADS1, NDUFA2, CLIC1, SLC25A12, H6PD, HTT, TLR4, NRXN1, VAMP2, PFKFB4, NISCH, ROS1, ESR2, GRM8, GPX1, CACNA1C, SLC12A5, FES, CFH, CD40, KCNB1, ITPR3, NTRK3, MAP2, FOLH1, MAPT, NEK4, HLA-B, PPP3CA, NPM1, NT5C2, PRKAR2A, STK24, AMN, ADCY2, F2, EPHA7, SF3B1, ASIC2, TPK1, GABBR1, MDH2, DAGLA, FADS2, SLC38A3, PTGER3, AKT3, CDK4, POR, ITIH1, GNAT1, AMT, FGFR1, ATP6V1G2, ESRRG, CACNB2, CA8, NPEPPS, GRM5, FEN1, PIPOX, DRD2, CYB5R3, MARK2

Column: NIHMS2187884-supplement-2.xlsx-S15_Significant_druggable_brain-GeneCard_ID
Genes (30): NPM1, SF3B1, OGFOD2, MAP2, CLIC1, STK24, ASIC2, PFKFB4, CFH, ADCY2, PTGER3, FES, HTT, NPEPPS, FADS2, AMN, CACNB2, ROS1, FEN1, MARK2, SLC12A5, GRM8, TYR, PIPOX, GPX1, NTRK3, AKT3, H6PD, GABRB1, SLC38A3

Column: NIHMS2187884-supplement-2.xlsx-S15_Significant_druggable_brain-GenAtlas_ID
Genes (49): SLC38A3, H6PD, GRIK2, DDR1, GRM8, FADS1, MAP2, MAPT, TLR4, POR, NDUFA2, GABBR1, CACNB2, NT5C2, ESR2, FOLH1, ADK, EPHA7, HLA-B, FGFR1, PPP3CA, TYR, GNAT1, AMN, FADS2, CDK4, DRD2, MDH2, CD40, NPEPPS, VAMP2, SLC12A5, GPX1, GABRB1, CYB5R3, PRKAR2A, OGFOD2, ASIC2, AMT, CA8, F2, CACNA1C, PTGER3, NISCH, SLC25A12, ESRRG, TPK1, GRM5, PIPOX

Column: NIHMS2187884-supplement-2.xlsx-S15_Significant_druggable_brain-HGNC_ID
Genes (26): FGFR1, MAPT, GRIK2, AMT, DDR1, GRM5, MDH2, F2, DRD2, CYB5R3, ESRRG, GABBR1, NT5C2, POR, GPX1, CDK4, TLR4, TPK1, ESR2, NDUFA2, CACNA1C, CD40, VAMP2, PRKAR2A, SLC25A12, FOLH1

Column: NIHMS2187884-supplement-2.xlsx-S16_SCZ_significant_genes-Genes_with_at_least_one_mapped_probe_significantly_associated_with_SCZ_-_blood
Genes (544): SP4, AGO4, MAN2A2, PRDM7, LGALS9B, TOP3A, CREB3L4, PCDHGA11, TRANK1, CLIP1, TWF2, HSBP1L1, CACNA1I, XRCC6, PCDHGB3, IRF3, SLC66A2, HEATR5B, SHANK1, HAS3, ZKSCAN8, ZSCAN2, CACNA1D, NSD3, VPS37B, PCDHA7, HIRIP3, EP300, GOLGA6L4, ADAM22, SCRIB, CRTC2, TMX2, EXOC4, TRIM35, ANKRD63, PCDHB3, MAPK3, B4GALT2, CHRNB4, LSM1, CSGALNACT1, CEBPZOS, ALPK3, GLT8D1, TSSK6, PRPSAP2, THOP1, LUC7L2, PCNX3, ZSWIM6, CACNB2, INO80E, TBC1D15, FAM114A2, NDFIP2, EIF5, NAGA, CPEB1, ZNF391, SMARCA5, ST3GAL3, PCDHGA6, PCCB, SDCCAG8, PCDHA1, NDUFA13, CHMP6, SLC5A10, KCNH3, SETD6, PPP1R13B, ENDOG, SRR, NPTX1, GLB1L2, ARTN, BAP1, EGR2, SF3B1, BCL11B, DDB2, AKT3, TSNARE1, CALHM2, SLC25A12, NUP210L, GALNT10, DPEP1, SLC5A6, TTYH3, DDHD2, ZSCAN29, CRELD2, SERPINC1, PCDHGA5, TUBGCP4, NDUFA2, DLX2, IQANK1, ABCB1, BAG5, SMCR8, STAB1, TXNL4A, MSL2, TARS2, CATSPER2, ADIPOR2, STK31, SLC45A1, ADPRS, SIPA1, JOSD2, PCDHGB6, E2F4, NOSIP, PCDHAC1, RARG, SGSM2, USP34, TTC12, ESRP2, PCDHGA4, HARS2, CFAP74, ANKK1, JSRP1, MFAP3, SPG7, STIMATE, CALN1, NMB, H4C11, SUGP1, ARL6IP4, NUDT1, PCDHA2, NIP7, ACADS, SDK1, CNTN4, SLC60A2, BNIP3L, PSMB10, PLEKHO1, SLC6A9, SLC47A1, ALMS1, SEMA3G, DESI1, ZBTB37, SLC61A1, CILP2, SIAE, ZDHHC5, CRHR1, SGTA, DNAJC5G, CABP1, LRRC37A, CEP170, CPNE7, DNAJC19, ITIH1, CPLX1, FUT2, CALHM1, RAB13, CENPT, FREY1, TRAPPC3, HIVEP1, MED19, ADGRB3, METAP1D, WBP2NL, NEK4, CLP1, ZSCAN23, PCDHGC4, MRPL33, ADAM10, MYO1C, PCDHGA9, KIF21B, ZCCHC7, ABCB9, DUSP26, PCDHGB4, SLC22A7, RFTN2, TTBK1, VSIG2, RUNDC3B, MARS2, KAT5, ITIH4, FXR1, SMG6, PCNX1, SNX32, PCDHGA3, TFAP2E, PLCL1, PRDM16, PCDHA8, TMTC1, AMBRA1, CSDC2, TRPC4, PCDHA10, TAOK2, SACK1F, OLA1, XRCC3, FANCA, PITPNM2, TEF, LIN28B, KIAA1549, ARHGAP27, PLCB2, ATXN7, FURIN, SLC30A3, INPP4B, MSRA, BAG4, TP53BP1, SLC49A3, BCL2L12, FAM120AOS, HSPA9, PCDHA12, STIMATE-MUSTN1, LDB1, FAM124B, CUL9, SRD5A1, COG8, PCDHGA12, TCTN1, NEBL, SCAND3, NTN5, STAC3, SFMBT1, ATP5MJ, SACK1G, AS3MT, PCGF6, DPEP3, RSRC2, WDR55, DOC2A, PCDHA5, NWD2, RNF38, COL8A2, TMEM214, ZNF408, GSTO1, CCDC62, NEURL1, GATAD2A, ARHGAP40, CAMKK2, PPFIA3, PCDHGC5, KHK, RBFA, SPECC1, IK, FES, SPPL2C, BTN3A2, BCL11A, ALG12, ZMYM6, PCDHGA2, TCF4, EMILIN1, RASIP1, PLCL2, PCDHGC3, ZNF668, CNNM2, LPO, PCDHA9, KMT2E, HAPLN4, DGKZ, NDRG4, KLC1, CTNND1, TNFRSF13C, LIN7B, ARL17A, ANGPTL2, PCDHGB5, SRPK2, GRAMD1B, ESAM, ZDHHC12, SLTM, OGFOD2, SLC39A1, CUL3, SCML4, AKAP13, GNG7, CYP2D7, MAP7D1, SEPHS2, ARPC3, HOMER2, UCN, STAG1, MAPT, PTK2B, ZNF48, EMX1, KCNN3, CFL1, PCDHA3, CD14, BTBD18, RERE, MTRFR, KLF10, RILPL2, EIF3B, PLPP5, FAM216A, IGSF9B, MAIP1, SPMIP3, NGEF, SFXN5, EPN2, DRD2, SGCD, LINC02210-CRHR1, SPA17, CDK2AP1, RFLNA, RRAD, EPHX1, DNAH10, HIC1, MAP1A, ELFN1, GSDME, INHBE, PCDHA6, TYW5, GRM3, RIMS1, PARP3, GRAP, FAAP20, EMC10, EPB42, TMEM161A, NT5DC2, REEP2, ZNF276, NCAM1, MLXIP, PCDHGB7, STH, ELMO3, LRRC37A2, LRSAM1, STXBP1, H3C12, CGREF1, GRIN2A, LIMA1, MAU2, PDF, CLU, NRGN, ANKRD11, ITIH3, CXXC5, ANKRD44, FREM3, UBE2L6, KYAT1, SULT6B1, RPL12, FANCI, MAD1L1, TMCO6, DNAH1, FMC1, BRD1, HNF1A, WNT3, ACE, SLC4A1AP, RBKS, MCHR1, HARBI1, CCDC92, EGR1, AGBL5, TBC1D5, ATRAID, SNX19, SPDYA, FUT1, LINGO1, MPHOSPH9, ADNP2, LETM2, SEPTIN3, LARGE2, RAD9B, ZNF592, PCDHGA10, THAP3, CEBPZ, KLF6, LACC1, KCNJ13, AGO1, SPOUT1, PRSS16, THOC7, MAP9, DENND4B, TTC39B, CXXC4, CRK, TBC1D13, SELENOH, COA8, SERPING1, TLCD3B, ZNF778, MRM2, PCDHAC2, PPP1R16B, GRIA1, ZNF79, BRINP2, MVB12B, ORC5, RNF112, IZUMO1, KANSL1, CYP2D6, WNT8A, FMC1-LUC7L2, RPL13, ZNF664, GNL3, VPS9D1, SUFU, QPCT, PTPRF, CHRNA2, TUBB3, CHRNA3, PRICKLE2, TTC14, ZBED4, KCTD13, PCDHGB1, PCDHA4, PPM1G, BTBD1, ADGRV1, TBXAS1, ZEB2, PCDHGA1, ARHGAP1, PRKD3, PCDHA11, TRIM54, KIF26A, OR8B8, SNX8, PDIA3, YJEFN3, ANAPC7, FGF21, ZMAT2, SEMA4B, SACK1H, PPP1CC, SAMD3, PRR12, SLC68A1, B3GAT1, GIGYF2, RRAS, VPS29, RCCD1, PCDHGB2, RPTOR, LY6H, POLG, RRP9, FOXO3, UBE2D3, SLC9B1, ZNF318, CCDC85B, RBM26, CCDC122, KCNG2, FGFR1, POC1A, SP9, RNF111, PSD, MAN2A1, FTCDNL1, PPP1CB, RALGPS1, SEPTIN1, NT5C2, SLC25A42, MEF2C, PCDHGA8, KLRG2, CACNA1C, NDUFAF7, TEKT2, UQCC5, SMIM15, AGO3, PCDHA13, AP3B2, VPS4A, PCGF3, PCDHGA7, HIP1R, PRKCZ, TRIM27

Column: NIHMS2187884-supplement-2.xlsx-S16_SCZ_significant_genes-Genes_with_at_least_one_mapped_probe_significantly_associated_with_SCZ_brain
Genes (388): CNTN4, PCDHA8, SPATS2L, PCDHAC2, STIMATE-MUSTN1, CA8, RHCG, CLSPN, NDFIP2, RNF38, COG8, DLX2, MSANTD2, MYG1, NT5DC2, CRAT, NEURL1, ZNF391, FAM81A, SNX32, MAPK8IP1, UQCC5, FTCDNL1, SIPA1L1, TUBGCP4, OGFOD2, NFATC3, MPHOSPH6, PLEKHO1, SLC66A2, PDF, SLC12A4, B3GAT1, CORO7, MRM2, ZKSCAN3, CTDP1, CACNB2, PPP1CC, NMB, WDR55, CUL3, ARL17B, MAMSTR, TTC12, CHADL, EMX1, KCNQ5, DDB2, H2AC15, MFAP3, SPPL2C, PLCB2, PLCH2, DPYSL5, PTN, CACNA1S, KHK, RABEP1, PCDHA10, CYP2D7, NOSIP, FBXL17, PCDHA12, FUT2, PCDHB16, PCDHAC1, SCML4, ANKRD44, H2AC13, GLT8D1, SPOUT1, MAPRE3, ADAM22, IGSF9B, AKT3, SACK1G, TMEM219, H2BC14, TGM7, ATP13A1, NPAS3, ZSCAN23, TRIM8, ENDOG, CHTF8, GATAD2A, SMIM45, PHF21A, UBE2D3, ANKRD45, HYPK, MAP1A, SLC25A17, IL20RB, ITIH1, FURIN, ARHGAP27, ITIH3, TMEM63B, GLB1L2, MCHR1, H4C12, CORO7-PAM16, RGS6, SLC45A1, STRN, SNAP91, PACSIN3, ESPL1, PBRM1, HEATR5B, SF3B1, PCDHA2, CORO1A, RANGAP1, PPP1R13B, GRIN2A, DMAP1, KCTD13, PHETA2, ZFYVE21, NIP7, H2AC14, PARD6G, ZSCAN2, PCDHA9, ME1, PRRG2, ZSCAN26, MTRFR, YJEFN3, SMDT1, STIMATE, RPS17, NUDT1, CPEB1, TCHP, H2BC15, PPP4C, ZNF823, FXR1, ABCB9, TTC14, MED19, ATG13, TBC1D15, GIT2, MYO1E, JRK, SPIRE2, ZCCHC7, RFTN2, EIF5, SRR, NT5C2, KIAA1549, NDUFA6, PCDHA13, SPATA31D1, XRCC3, CGREF1, HARS2, PLEKHM1, KCNG2, SLC68A1, POM121L2, DCAF4, RFLNA, TTC9, DCLK3, ARHGAP1, PPIP5K1, TCTN1, TBC1D5, VPS4A, XPNPEP3, SLC39A1, AKAIN1, BCL11B, HCN1, NEK4, SATB2, PHF2, IFT57, KLC1, SUGP1, SELENOH, B9D1, CEBPZOS, CTNNA1, MUSTN1, NCK1, CACNA2D4, MDK, MSRA, SDCCAG8, NCAM1, WDR76, ZNF592, NDUFA2, PCDHA4, ZNF664, TM4SF20, H4C11, RASIP1, DNAH1, SFMBT1, RAB11FIP5, CRHR1, SRPK2, STAB2, PITPNM2, KLHL2, PRPSAP2, PCCB, CCDC85B, QPCT, CATSPER2, DOC2A, AGBL5, PCDHA3, THOC7, AMN, RPL13, BTBD18, CSMD1, NWD2, DNAH10, SPCS1, DENND4B, WBP1L, ANKRD11, TKT, PFDN5, ACTR1A, PIBF1, STAB1, PLCL1, LRRN3, SULT6B1, GPIHBP1, CACNA1C, CREB3L4, METTL15, VPS29, ZMAT2, CLU, ZKSCAN4, IK, SMG6, MRPL14, DRD2, GSDME, NAA11, FAM221A, NISCH, IQANK1, TMX2, IRF3, CHRNA5, STRC, TSNARE1, CRELD2, ZC3H7B, CNNM2, PSMA4, PLCL2, MINDY2, WDR73, STH, RNF111, PRICKLE2, NAGA, DGKI, ALG12, ZSCAN29, ZNF318, PPP1R16B, ADAMTSL3, TAOK2, TP53BP1, ZSCAN31, BAG5, TOR1A, NRGN, PPP2R5B, PTPA, SNCA, MAP7D1, PCDHA1, ARL6IP4, HSPA9, RBM26, COA8, SLC9C2, CENPM, TBC1D13, CPNE7, ALMS1, GPM6A, MLXIP, IZUMO1, PRR12, SH3PXD2A, GLYCTK, WDR17, CCDC92, TM6SF2, PCDHA5, ASPHD1, PCDHA7, SLC7A6, TIE1, GNL3, LINC02210-CRHR1, HARS1, ESAM, HIRIP3, STAC3, INO80E, SUFU, MAPT, LY6H, GATAD2B, TYW5, CTNND1, ARL5B, PTPRF, PBX4, SLC35G2, NTN5, SLC9B1, AP3B2, SHISA8, NAB2, TRANK1, CARMIL2, NAT8, TLR9, DGKZ, SLC5A10, STAT6, ITIH4, MAU2, KIF21A, ZNF184, FES, NGEF, SLC60A2, CXXC5, MAPK3, PCDHGA12, HAPLN4, CRTC2, TTYH3, MAD1L1, PCNX1, CILP2, TLCD3B, SNX19, KLF12, CYP2D6, EIF3B, CACNA1I, ZDHHC12, ANKK1, PCDHA11, CHRNB4, P2RX3, TRMT61A, FANCA, H2BC13, RERE, RILPL2, KIF21B, RAB27B, NDUFAF7, DPYD, ZSCAN16, DND1, KANSL1, MAIP1, IMMP2L, MRPS30, PCDHA6, P2RX7, FAM120AOS

Column: NIHMS2187884-supplement-2.xlsx-S17_BPD_significant_genes-Genes_with_at_least_one_mapped_probe_significantly_associated_with_BPD_-_blood
Genes (131): BCL11B, GRIN2A, CDAN1, ACTN3, RPL13, CD40, PBRM1, BTBD1, MATN4, BTN3A2, H4C4, GOLGA6L4, YIF1A, ITIH3, LRRFIP2, LMAN2L, H2BC5, XPNPEP1, SLC4A1, STK4, BNC1, TAF4, ARID5A, CTSF, LRRC57, MCHR1, STIMATE, NFIA, GLT8D1, CERS6, SHANK2, PPP1R14B, UQCC5, TM6SF1, HOMER2, CARMIL1, DAGLA, NMT1, BTN2A1, ADAD1, GRINA, THSD7A, NEK4, EGR2, UBTF, RBPJL, MYRF, ITIH1, OPLAH, GLYCTK, H4C3, SRPK2, MSRA, HDAC5, SFMBT1, SYT12, PYY, PLCD3, ZDHHC24, SNAP23, EFTUD2, CACNA1C, TRPT1, WFDC5, DNAH1, RTN4RL1, GNL3, NMB, PRSS16, MARK2, ASB16, CACNA1D, TWF2, TMEM178B, C1QL1, SYNE1, PLXNA4, PPM1M, PARP10, FEN1, KCNS1, INSYN2B, OTUB1, NAA40, NT5DC2, WDR82, FADS2, PI3, KCNB1, SLC17A4, MACROD1, FADS1, DCAKD, CHLSN, TENM4, SPG7, SPATC1, PAX5, ANKRD11, WFDC12, SSBP2, BLTP1, AKAP13, ZAP70, COX19, KLC2, ITIH4, B4GAT1, COX8A, FKBP2, CUL4A, PACS1, MRM2, CDH4, RPS6KA2, BRMS1, HROB, H2BC6, HGH1, NRXN2, SDC4, TMEM258, CNIH2, ZSCAN2, STAB1, ADAP1, STIMATE-MUSTN1, EPPK1, OSBPL2, PLEC, MAD1L1

Column: NIHMS2187884-supplement-2.xlsx-S17_BPD_significant_genes-Genes_with_at_least_one_mapped_probe_significantly_associated_with_BPD_-_brain
Genes (98): UQCC5, HRH3, PLEC, CUL4A, ANK3, SLC22A12, MUSTN1, SPCS1, OTUB1, GLYCTK, SEMG1, TNNC1, KCNK15, NT5DC2, SPINDOC, UBTF, DCLK3, CERS6, CNNM4, ESRRA, PI3, MXI1, ANKRD36C, TMEM258, PACS1, MED24, MACROD1, ZSCAN2, PARP10, MATN4, MRM2, MRPS33, TAF4, ACTN3, RCOR2, OSBPL2, MARK2, NFIA, STK4, NMB, FADS1, KCNS1, FADS3, BCL11B, CTSF, TOP6BL, FES, WDR73, LRRC57, KMT2E, GLT8D1, COX8A, NAA40, PCID2, STIMATE-MUSTN1, ASB16, FURIN, RASGRP2, LMAN2L, MAD1L1, H4C12, ADD3, FADS2, TRANK1, NISCH, SCN2A, SLPI, PBRM1, CD47, SDC4, DNAH1, NRXN2, STARD7, ANKRD11, NEK4, CDAN1, SP4, FEN1, CACNA1C, FKBP2, PLXNA4, CACNB2, STAB1, TRPT1, GNL3, RBPJL, RTN4RL1, MYRF, ZNF592, BTN3A2, SHANK2, SP8, CD40, ITIH1, MSRA, STIMATE, FLRT1, TENM4
